Source: Rummagene, which extracts columns of genes from supplementary tables. Genes are given as human symbols even where the study used another organism, and not in the table's order.

Genes (10): CCR7 FAS CD28 CD44 IL7R KLRG1 IL2RB SPN CD27 SELL
Column: 13238_2020_Article_707.nxml--Unnamed_0
Caption: the expression of CD45RA and the lymph node homing markers CD62L and CCR7 (Table **1**)  Phenotypic markers of memory T cellsCD45RACD45ROCD44CCR7CD62LCD127CD122CD28CD27CD43CD95KLRG1PerforinGranzymeB

Paper: PMC7381543
